Paper: PMC7065084
Gene lists read by software from the paper's tables and supplementary files (Rummagene). Names were converted to human gene symbols, whatever the organism studied; row order is not kept.

Column: PATH-250-288-s003.xlsx-Table_S2-Unnamed_1
Caption: and the associations with adenoma histologic features may be found in supplementary material, Table **S1**  Table S1. Frequencies of cancer‐associated events and histologic features of the adenomas Table S2. Overview of the proteomics data from the discovery series Table S3. Performance of the biomarker panels in the dataset including low‐risk adenomas at the specificity level of 95%  Click here for additional data file
Genes (681): RNASE7, SERPING1, PITHD1, ENTPD8, GMDS, ACE, GLUD1, MYH4, AHSG, S100P, CLPS, PSMA3, CTRC, HEXB, ORM2, TPI1, PCYOX1, C5, KRT1, GAPDH, TUBB4A, MVP, CKMT1A, GPX3, HLA-DPB1, FAH, BCHE, REG1A, CSTB, NHLRC3, ARSB, EEF1G, SERPIND1, DCD, LOC102724971, CASP3, PREP, SERPINA12, PI3, SHMT1, PSMB9, GFUS, A1BG, GPX1, PRSS57, HEXA, CHI3L1, HPR, MPO, KNG1, XDH, LTF, PLBD1, NQO2, QSOX1, P4HB, RPL9, KRT33A, LCT, YWHAZ, CTSG, PFN1, LGALS3, CDHR5, APOD, COL8A1, ACADS, PLAC8, PGM1, DSG1, MEP1A, MYOM2, ANXA3, C7, QPRT, NME1, ACY3, CALR, TALDO1, KRT14, GSR, FGG, MDH1, UQCRFS1, SOD1, B2M, EPX, KRT2, SMR3B, ALPP, VTN, DPYSL3, PLRG1, FABP5, LXN, SMPDL3A, CRISP3, ACTN2, FTH1, GSN, DNASE2, LGALS4, MYH13, NPM1, MAN2A1, HNRNPA2B1, ACADVL, ALAD, PLA2G2A, DNPEP, MGAM2, CST1, GP2, FTL, LGALS9, RNASE2, RACK1, FCN1, ACTN3, AFM, WTAP, CSTA, IGLL1, PSMA1, ITIH4, COL4A1, BLVRB, TFF2, MDH2, PIP, EPDR1, MANBA, FLNA, ELANE, CHIT1, GPI, PRDX4, UMOD, APP, PRDX1, CBR1, MLEC, MYH8, SERPINB10, PRG3, CCL15, TTN, CD177, PGAM1, ANXA2, GBA3, GC, KRT9, PGLYRP1, FLNC, MUC2, MUC1, MTAP, ADIPOQ, RO60, GM2A, SERPINB2, MMP1, ANPEP, GOT1, FCGR3B, TPM2, CD59, SDCBP2, PSMB1, PGM2, DSC3, TCN1, WDR1, ITIH2, SIRPB1, GALNS, HSP90AA1, PSMB5, PSMB7, CTRB1, PPIB, PTPRJ, KRT72, ARG1, PTER, CTSC, DDB1, LAMC1, HLA-DPA1, FLNB, TREH, MYH1, C9, MYH6, CEL, FOLH1, KRT8, MYL11, PSMA5, GOLGA1, CA1, SDHA, MMP9, FANCG, PSCA, NME2, RYR2, TXN, KRT33B, PSMB2, TMPRSS15, ACTN4, CD5L, CYCS, SERPINB3, LGALS3BP, HLA-A, LDHB, CUZD1, CFL1, GDA, COPB2, NPEPL1, MYBPC1, CPA2, HABP2, S100A9, PRTN3, UGGT1, MYH2, GALM, NEK4, FOLR3, FHL1, VIM, RNASE3, TUBB, C3, SELENBP1, KLK1, ANXA5, SLC9A3, C6, IGLL5, CS, CYB5A, HLA-DRA, POSTN, NT5E, LDHA, ADH6, MUC12, DDC, HRNR, KRTAP4-12, APEX1, CFH, MOCS3, CLC, RNASE1, MYL1, HLA-DQB1, CTSH, CASQ1, CXADR, KRT4, ENO1, MYOM1, S100A8, TGFBI, EPS8L3, PTGR1, PNLIPRP2, C4A, CPA4, NCCRP1, LRG1, CUBN, VNN1, C4B, SECTM1, EGFR, PDXK, ENPP3, NPC2, PRSS1, ITGAM, KRT86, CA3, HBB, ALPG, TPM1, VPS13D, COL4A2, A2ML1, KRT19, SHMT2, ADA, KRTAP2-2, LOC102723407, LAP3, ASAH2, SDCBP, TMPRSS2, A2M, CLCA1, AZGP1, CRP, PRG2, F2, DHRS11, ATP5MC1, GSS, GAPDHS, KRT18, DNASE1, SBSN, NAGK, SERPINB1, EML2, ITLN1, PRB3, SPPL2A, CEACAM5, HLA-B, BCAT2, HSPA8, SERPINB8, ANXA6, ACOX1, ALPI, APOB, ADH1C, C8B, PSMB6, PYGM, NYNRIN, HBG2, CNFN, PRCP, DMBT1, HBE1, HLA-G, LTA4H, GPD2, H3C15, LCP1, APOH, MUC5B, SIGMAR1, PIGR, ENPEP, KRT85, CAMP, GLIPR2, NAXE, ATP5F1B, KRT31, HLA-C, BST1, CTBS, ITGB2, AHCY, C5orf34, CASP14, NT5C2, EPCAM, NAGLU, SUB1, PSMB3, TKT, CPOX, TUFM, MYOZ1, LAMP1, MUC5AC, SERPINA3, PLA2G1B, FBN1, HLA-DMB, ALPL, PSMA4, SMIM24, FLG2, LCTL, KPRP, YWHAQ, FAHD1, MNDA, SERPINA1, PNLIP, C1R, DLD, CTSD, SH3BGRL3, ATP2B3, CPPED1, LRP1, TTR, H2BC13, PRDX2, APCS, PSMA7, ACE2, CAT, PGK1, CPA1, ALDOC, KRT73, TSPAN1, CST3, CAP1, SERPINA4, ALOX5, PYGL, C8A, NCSTN, ABAT, NUCLEOLIN, HSPG2, FN1, PYGB, GCHFR, PTGS2, H4C1, BPGM, CTRB2, PRKCSH, ARSA, CKB, MME, PSMB10, DDT, UROC1, SERPINA5, TCAP, SERPINB4, TUBA1B, NEFH, AMY1A, HAL, KLKB1, FCGBP, KRT5, CKM, GOT2, ACAT2, CKMT2, SERPINA7, CEACAM1, PSMB8, KRT6A, HLA-DRB1, ITLN2, DPEP1, TMEM256, CDHR2, LPO, PKM, ITGB1, PEBP1, SLC44A4, GSTP1, EIF6, PLSCR1, REG3A, RETN, PZP, MUC6, H3C1, HSD17B4, SI, SLC26A3, HRG, HINT1, MEP1B, FGB, AKR1B10, RNASET2, IQGAP1, LSM2, C1QC, MACF1, CA2, SLC3A2, C8G, PLBD2, DEFA5, H2AC14, MYH7, SYNE2, ACADM, HSPA9, CELA3B, IFITM1, MUC4, AMY2B, ATIC, ARPC1B, DSP, CREG1, JCHAIN, C4BPA, KRT78, ACAA2, LPA, KRT80, NUDT5, DPP7, PSMB4, UBA52, SERPINB6, HSP90B1, CEACAM8, LCN2, MMP8, ARHGDIA, TOLLIP, PCK2, CD9, GSDMA, SERPINA6, NME3, HHLA2, CTSS, CD36, SET, RBP4, AMY2A, GLO1, GGT1, CEACAM7, PLB1, GUSB, SFN, CFHR1, MAN2B1, CPO, CELA3A, PSMA2, TGM1, XRCC6, ACTB, ENPP7, PRSS8, HNRNPU, SERPINF2, CLCA4, ENPP4, MGAM, ORM1, PUM2, AMBP, S100A12, SMCHD1, PDCD6IP, FH, RARRES1, LMNB1, ALDOA, TFF3, ETFA, DEFA3, JUP, GDPD3, SMPDL3B, KRT13, OLFM4, CPNE3, ENPP2, FGA, ENO3, SOD2, HLA-DRB4, ACTA1, SERPINB12, ATRN, DAZAP1, PTGDS, FLG, AZU1, AGA, GGH, SQOR, CLRN3, BKGD, CDA, HBA1, XPNPEP2, MUC13, NIPSNAP3A, FAM151A, CSNK2A3, CA4, MYH9, CELA2B, HLA-F, DPP4, SNRPD2, MYRFL, ITIH1, BIRC6, C6orf58, SSBP1, KRT16, SERPINC1, CPM, KRTAP1-5, PRH1, PSMA6, PPIA, NEB, DPYSL2, SGSH, SLC25A6, TGM3, CEACAM6, MGAT5, SYNE1, PLG, ACTN1, HNRNPK, BLMH, AOC1, F12, KRTAP9-4, RDX, KRT17, TXNRD1, HSPD1, PLEK, SNRPD3, NAALADL1, HSPA5, ADH1B, TF, HPX, HBD, STOM, ADH5, HP, CFB, CELA2A, LAMP2, PRSS3, CP, PRSS2, H6PD, KRT10, ECM1, NUTF2, DSC1, PTGR2, TLR3, EFCAB13, ALB, VDAC1, ARHGDIB, CTRL, WHAMM, RPIA, CPB1, BPI, FUCA1, HSPE1, PEPD, KRT23, ACY1, ATP2A1, TSN, ZG16, ST14, APEH, SIAE, PNP, ITIH3, CPQ, KLK3, LYZ, FABP1
